Paper: PMC9984436
Source: Rummagene, which extracts columns of genes from supplementary tables. Genes are given as human symbols even where the study used another organism, and not in the table's order.

Column: main.nxml--Target
Caption: the above results were also consistent with differential expression analysis of GSE47472 and GSE57691 (**Table 3**)  Results of differential expression analysis of PDIA3, TYROBP, HSPA1A, HCK and SERPINE1PDIA3TYROBPHSPA1AHCKSERPINE1
Genes (8): MMP2, HSPA1A, TYROBP, IL6, PDIA3, SERPINE1, HCK, MMP9

Column: main.nxml--Gene_Symbol
Genes (5): HCK, HSPA1A, TYROBP, PDIA3, SERPINE1
